Paper: PMC7226826
Source: Rummagene, which extracts columns of genes from supplementary tables. Genes are given as human symbols even where the study used another organism, and not in the table's order.

Column: cells-09-00828.nxml--Primer_ID
Caption: upon TRAP1 silencing, RNAs were collected 72 h after siRNA transfection. The following primers (**Table 1**)  Primers used for quantitative PCR analyses. CSF2: Colony Stimulating Factor 2; DHCR24: 24-dehydrocholesterol reductase; FDPS: Farnesyl Diphosphate Synthase; HMGCR: 3-hydroxy-3-methylglutaryl-coenzyme A reductase; HMGCS1: 3-Hydroxy-3-Methylglutaryl-CoA Synthase 1; IL6: Interleukin 6; IL8: Interleukin 8; LDLR: Low Density Lipoprotein Receptor; LIPG: Lipase G; MVK: Mevalonate kinase; MSMO1: Methylsterol Monooxygenase 1; NPC1: Niemann-Pick C1 Protein; OSC: oxidosqualene cyclase; SC5D: Sterol-C5-Desaturase; TAP1: Transporter associated with Antigen Processing 1; TRAP1: Tumor necrosis factor Receptor Associated Protein 1ACTINCSF2DHCR24FDPSHMGCRHMGCS1IL6IL8LDLRLIPGMVKMSMO1NPC1OSCSC5DTAP1TRAP1
Genes (16): CSF2, CXCL8, DHCR24, FDPS, HMGCR, HMGCS1, IL6, LDLR, LIPG, LSS, MSMO1, MVK, NPC1, SC5D, TAP1, TRAP1
